Paper: PMC11443174
Gene lists read by software from the paper's tables and supplementary files (Rummagene). Names were converted to human gene symbols, whatever the organism studied; row order is not kept.

Column: Table4.xlsx-TableS1-Gene
Genes (432): PDZD4, STK31, NOX4, AMH, VSIG2, CDH3, ANO5, CPNE7, KLK15, UCN, CEL, SSTR2, DCLK1, ABCA6, SULT1A2, GCNT2, CD177, ALPI, UNC93A, LRRC8E, VIP, C1QTNF7, LMO3, ACBD7, BMP5, TMEM255A, CA9, CHAD, ULBP3, MB, CLCA1, TMEM35A, EYA2, SPATA12, TMEM236, ERFE, LYPD8, ADH1B, PLIN4, PTGDR2, BMP3, SLC13A3, TMEM61, GRIN2D, STC2, ITLN1, CLDN16, WNT3, EVA1A, TSPEAR, MS4A2, GRIK5, CXCL11, SCARA5, STRA6, ENTREP2, EVX1, ADAMTS12, CCR2, GLYATL1, SFRP1, BLACAT1, ALDH3B2, MS4A1, IL11, CST1, SCNN1B, LDB3, EPHA7, MMP7, SLC52A1, FER1L6, ADTRP, MMRN1, AKAP19, ACAN, CREB3L3, GRP, PERM1, INHBA, GDPD2, KIF26B, CORO2B, IGSF10, RETNLB, LIFR, DHRS2, CXCL5, DNAH5, SHISA3, LY6G6D, REG1B, ABCG2, ATG9B, CALB2, PLAAT2, MCIDAS, ATP1B2, C2CD4A, KRT23, MT1M, CILP2, NLRP2, MCEMP1, DEFB1, DPF3, FJX1, LGALS9C, SLC38A4, FSIP2, PKP1, DPT, B3GALT1, CBARP, TMEM72, C11orf86, CIDEC, PNLIPRP2, BEST2, SLC4A4, SLC4A11, NXPH4, SAA2, DDN, KLB, NPFFR1, CLDN1, SLITRK6, FCRL3, FAM107A, ULBP2, GFRA1, ACKR2, ARHGAP20, SP5, UGT2A3, CA4, PLA2G2D, TNNT2, CP, PLA2G12B, SHISAL1, MSX2, KRT17, LEMD1, FAP, TREM1, CFAP45, ZIC2, CCDC152, SLC35D3, BMX, RNF183, GAD1, PDX1, LRRC36, KCNG1, PAH, ULBP1, TMEM74B, IRX5, BEST4, OSR1, CHGA, CBX2, GPR3, CXCL8, CA2, GABRD, ADGRL3, NOTUM, WSCD1, ZG16, APLN, CLEC5A, OTC, BTBD16, COMP, KCNJ12, LRRN2, ADCY5, CLDN11, ZNRF3, CTHRC1, TNNI3, NPW, DHRS9, ASXL3, SPIB, CYP2D7, IL1A, MATN3, GLP2R, FOXQ1, TRIM29, WNT2, GREM2, CILP, TMEM82, PLIN1, SIM2, ASPG, SLC28A2, CLDN14, ODAM, NANOS3, HEPACAM2, B3GNT6, CEMIP, NXPE2, CHP2, PDZD7, SLC22A11, SLC18A1, S100A2, TNFRSF17, LILRB5, GSDMA, CEACAM7, CHST5, NPY1R, PRKG2, COL11A1, DACT2, ADH1C, CCL13, CIMIP2C, PRR36, MOGAT2, TESC, LARGE2, DNASE1L3, SHISA2, FAM227A, MMP1, KLHL35, CHL1, HAGHL, REG1A, EDN3, SGCA, PYGM, LGALS9B, HSPB6, DNASE1L2, TACSTD2, SI, TM6SF2, TMPRSS5, SLC51A, GNAO1, CLEC10A, RIPPLY3, DPEP1, CGREF1, ADAMTS6, CCDC78, RUMY4, MASP1, BTNL8, TRPV3, SMKR1, CHGB, DSG3, ADAMTSL3, UBE2QL1, SLCO1B3, CLCA4, ALKAL1, CWH43, MT1H, PRSS33, AFF3, ADRB1, FOSL1, KLK10, CCNO, RELN, TNXB, GRHL3, TPSG1, GUCA2A, TMOD1, ATP13A4, PLEKHN1, FCN3, OTX1, PRKAA2, IGFL4, CHRNA3, MSX1, ETV4, NKD2, KCNA3, HAND2, CCL14, FABP2, CFAP92, ESM1, TMEM220, TBX10, TACR2, TRPM6, UGT1A10, KLK7, ASCL5, CHRDL1, LY6G6C, EPOP, KLK6, SHISA6, REG3A, SCAND3, DSG4, AKR1B10, TRIM40, STUM, SIX4, CCN4, SALL4, CLDN2, CLEC3B, KCNK10, NXPE1, PRR7, RAET1L, COL10A1, CFAP251, PCSK1N, MADCAM1, LHFPL7, ADAM12, SLC39A2, TMEM253, MFAP5, KRT80, PTPRN, URAD, CSF3, CST2, SLC17A4, SLC15A1, CORIN, PIWIL1, KRTAP5-1, SERPINA6, MUC5AC, CNTN3, UGT2B15, GSTM5, ACKR1, EPHX4, AQP9, POU5F1B, CCL19, PRKCG, TRHDE, RUNDC3B, STPG4, PAX9, MYOM1, MGAM, FNDC11, RBM24, DLX4, ENTREP1, PEG3, MPZ, GRIN2B, AQP8, PAX5, B4GALNT2, NXPE4, EDN2, MYADML2, STMN2, SAPCD1, CYSRT1, KIF5A, TH, CR2, VWA2, TCN1, GJB4, FEZF1, MAPK15, PTGDR, EGFL6, USP2, MMP10, MDFI, CHI3L1, PRSS22, PKIB, PLPP4, SLC25A34, LYVE1, TLX1, SPTBN5, ABCA8, UGT2B17, EEF1A2, SLC51B, COL4A6, MMP3, TFAP2A, C7, SH3TC2, SCN9A, TG, CCL8, OLR1, OXTR, SLC13A2, WDR97, CA7, PRAC2, CA1, GLS2, HSD17B2, IL23A, SFTA2, SLC26A3, MS4A12, CCNP, CITED1, KRT7, FABP6, OGN, KRT6B, GALNT16, HTR1D
